Gene lists read by software from the paper's tables and supplementary files (Rummagene). Names were converted to human gene symbols, whatever the organism studied; row order is not kept.

Genes (11): F9, F2, F12, F3, F5, MAMLD1, F8, F11, F7, ATP5PF, F10
Column: 521_2022_Article_7146.nxml--Function
Caption: fitness value, accuracy of testing set, number of selected channels are reported in Table **15**  Results of NIR channels selectionHHOREHHOBATPSODEAOAHHA

Paper: PMC8967692
